Paper: PMC12177066 (part 4 of 7)
Gene lists read by software from the paper's tables and supplementary files (Rummagene). Names were converted to human gene symbols, whatever the organism studied; row order is not kept.

Column: 41698_2025_963_MOESM2_ESM.xlsx-Data_14_WTA_univariate-Unnamed_5
Genes (123): ZBTB48, EFCAB13, MUC4, CXorf58, BLOC1S3, VSIG2, NKRF, CD5, FICD, SIRPG, OR5W2, ZNF215, YPEL4, KRT10, PTGFR, CRLF2, OR2T8, PROZ, SHOC1, PLAG1, GJA5, OR9A2, MDFIC2, RAD9A, CPA3, GSDMB, CABP2, OR5D14, MED16, PTGES2, MALRD1, RUBCNL, CRYGB, TMEM151A, RNF157, TMED6, LIF, SMPD2, IZUMO1R, SLCO1A2, ZNF749, CYP2F1, CD19, SNAP91, ANG, SERPINB10, DISP3, ADORA2A, ALG13, PPP1R1B, RTP5, GLCCI1, DGKE, MARVELD2, CRYAA, MS4A15, SST, BRINP1, OR8B2, DYNC1I1, TTC24, CA14, RASA4, P2RY14, ADCYAP1, MYO5B, IL3RA, AQP6, PLAC8, KCNN4, TMEM229A, HES5, YDJC, CYB561D1, PLEKHH2, TRHDE, AFMID, SLC25A35, OC90, CIBAR2, PIGG, CENPV, PRR7, NEK5, GALNT13, COX7B2, FUT1, GATA2, E2F5, LPAR2, LIG4, ZNF793, OR51I2, ATP6V1E2, ADAMTS16, CPHXL, ASPRV1, ERN1, SNAP25, MEF2B, PANX3, TXK, MASP1, SYBU, RAB3D, BTBD17, ANO9, FFAR3, OSBPL7, IL36RN, TMEM200B, NLRC3, C4orf50, POLR3E, C19orf81, ZNF280A, MAJIN, IFNA14, CCDC125, NACC2, CLCF1, CATSPER2, IL5RA

Column: 41698_2025_963_MOESM2_ESM.xlsx-Data_14_WTA_univariate-Unnamed_6
Genes (418): VCL, COX5B, BRI3, PTTG1IP, ANXA11, C5orf46, ANAPC11, WDFY1, SMIM17, SEMA3C, ATP6V1F, RAN, NTAN1, STMN1, AP2S1, LTA4H, CCT5, MIF, UBE2E1, TNFRSF12A, SUMO2, SLC25A43, CCSER2, TPM1, ZNF703, MYL6, SPRY4, SCP2, YWHAH, PLXDC1, FHL3, PSMG2, SRI, CDC42BPB, ACVR1, ARHGEF17, SERF2, RBBP9, FLNA, ERRFI1, ITGA5, ADAMTS2, GTF2IRD1, LRRC32, A2M, ELOB, YBX1, RUNX1, PSMA2, TSPO, GUCY1B1, NUCB1, EIF4EBP1, CTSB, SPOP, TKT, EIF3E, CD81, LAMA4, C12orf57, TNS1, DST, FKBP10, VSIG4, PLIN3, ATP6V0C, FARP1, VPS41, ATP5MK, ITGB1, COX8A, OPTN, PPDPF, RTN4, FOXS1, ATP6AP2, MGP, MYO1E, DHRS3, APP, MARCKS, RAB31, COL9A3, SPP1, PTMS, ZFAND3, SMIM30, RTL8C, ITGAV, MEIS3, PTRHD1, TUBA1C, FAM32A, TMEM230, DYNC1I2, MARCHF7, ATP6V1B2, SEC11A, CEP112, NOTCH2, ANO6, MMP14, OSBPL1A, BLVRA, PPP2CB, YWHAG, ATP6V0E1, CRIP2, IMP4, FNIP2, F2R, PRPF40B, DBI, RCN3, SERPINH1, PPP1R18, OAT, TOP1MT, DBN1, CAPG, PRKACA, PSMC2, CALM1, ARHGAP1, CNBP, FBXO28, LPGAT1, PRPF8, RDX, CTNNB1, HEY2, NUDT21, HSPB1, BZW2, ACTN1, NAGA, SDCBP, CDC42, MYH3, TSPAN15, BGN, SPARCL1, DYNC1LI1, ST13, SMARCA1, AIDA, TMEM204, RNF130, BCAR1, CYCS, COL6A1, VAMP3, SPHK1, NOP10, MDFI, SFRP2, RPL8, CUL4B, EPB41L2, PTPN11, TNFRSF1A, PEAK1, GDI2, VDAC1, GSN, BMP1, PGK1, SCARB2, TAX1BP3, COPS5, RMDN1, CALD1, ITGA1, MDH1, GSTO1, SRPX2, TPI1, CTSA, AK2, COL5A1, CAP1, SAYSD1, HEXA, TPM2, NSMAF, GNAI3, TYW3, POSTN, STAG2, KIAA1549L, MYOZ3, PKIG, ZMAT3, SORBS3, TMSB10, APOC1, TSKU, DEK, TMEM123, ELAVL1, C1QB, EIF4A1, VGLL4, TYROBP, ATP6AP1, DLGAP4, CAPRIN1, NES, RHOQ, ESM1, IGF2R, SNX6, ANKRD10, LGALS1, GJC1, PDGFRB, BMP8A, MPV17, TBCA, SULF1, TOMM40, CHCHD10, NXN, FAM114A1, MYG1, LAMTOR2, TM9SF1, VPS35, MEMO1, KDELR2, TGFB1I1, UACA, DDR2, SRD5A3, CAMSAP2, PRDX1, YBX3, CLTA, PPP2R1A, TIMP2, CTSL, FILIP1L, CD68, ATP5F1D, YWHAE, COLGALT1, TM2D2, ACTR3, APOE, DYNLRB1, SH3GLB1, LGMN, COL4A1, SPG21, GNAI2, GPX4, SEPTIN5, METTL9, HNRNPUL2, AEBP1, ATP5MF, GNAS, VIM, PPP1R14A, DAB2, CUEDC2, MICAL2, CAVIN3, PRRX1, QKI, LAMB1, MMP7, PTK2, SPON2, ZNF532, PDLIM7, MYH9, ACTA2, TGFBI, DYNLL1, SNRPG, LAPTM5, PLXND1, CTSD, CYC1, MORF4L2, SOX4, PDLIM5, TAGLN2, GOLGA5, SPARC, RRAS, RAMP1, PDAP1, GPI, OSBPL8, BOD1, NME4, ZNF362, CNN3, C1QA, EIF2S3B, PLBD1, PFN1, SH3PXD2B, PABPC1, GOLIM4, TIMP1, RANBP1, KCMF1, RAC1, UGDH, MTHFD1, MPRIP, RHOBTB3, CASP7, MAK16, CAPZB, IFITM3, MMP11, MAP4, ANXA2, PHLDB1, PALLD, PKM, NFIC, IFIT3, KARS1, SNTB1, CRTAP, TUBB, LASP1, NDUFS5, CTNS, GPNMB, MAP4K4, ALDOA, SAP18, HSP90AA1, MCFD2, RHOC, CLTC, DAPK3, CCT4, MFSD12, PDLIM3, KLHDC10, S100A11, EVA1B, TRIQK, UBXN6, OLR1, PAIP1, CCT3, TMED7, FN1, MYL12A, CNP, CHI3L1, DMAC1, PRRC2A, SERPINB6, COMMD8, CFL1, NUTF2, ADAM10, COL6A2, VDAC2, APOC2, GPX1, P3H1, NRBP1, LGALS3BP, MYL9, PLAU, FAP, ZNHIT1, SRP14, TGFB1, CRYAB, MSN, CDK2AP1, CERCAM, CLIC1, HSP90AB1, SAE1, RPA1, CD63, HP1BP3, PLEKHM2, ATXN10, ACTR2, TNRC18, TAF13, SNX2, SF3B2, IGFBP7, NACA, EEF1A2, SPRED1, LAMP1, NAP1L1, SIAH1, TMEM141, CACUL1, CZIB, FCGR3A, ADAMTS14, MICOS10, EFTUD2, GUCY1A1, SH3PXD2A, ATAD1, ZMAT5, RGS4, MXRA7, ENO1, PAK1

Column: 41698_2025_963_MOESM2_ESM.xlsx-Data_14_WTA_univariate-Unnamed_7
Genes (164): ZNF576, NME8, QPRT, KCNN2, ZNF407, GBX2, OPCML, OR1C1, CD3E, TPK1, CACNA1A, CEP76, CXCR1, ACSM3, OR5H15, CYP2J2, PABPC4L, BPIFB6, MSI1, SLC25A45, RAG1, FASLG, AMT, MAGI1, PGLYRP2, TPPP, IL38, OR8H3, OR13H1, MAP9, SASH3, CIMIP6, ZNF16, CAPN3, WFDC9, DDX43, DNAAF6, ABTB1, CELF2, NUTM2F, VEGFD, F5, VWF, MS4A3, INSL6, MARCOL, SOST, HYAL1, OR6V1, ADRB3, INO80D, PLCD4, SYNGR4, CD3D, RD3L, ZSCAN18, SERPINB8, ESPL1, LIPN, DEFA4, C10orf105, SLC16A4, SLC9A9, EFCAB9, SERINC4, IGSF1, FAM86B1, CLEC18C, ARMS2, OR4K5, ZC3H12D, MZB1, LRRC55, ASIC3, LAG3, CRYGA, MAGEB18, ZFP14, PLA2G4F, KLHL26, KRT27, OR10G4, GDPD3, MAN1C1, ITGA8, FAM162B, ACKR2, BIN2, KCNIP2, DNAJB13, VASN, ZNF329, MAOB, RPTN, PARPBP, ZC2HC1B, ZBTB40, SGPP2, PARP15, IRAK1BP1, SEMA4D, SYNRG, PSORS1C1, ZNF276, TWNK, CYP4F22, TEX14, LRRC18, HGF, BDH1, MVK, MYEF2, SPIRE2, NOBOX, ZBTB34, FCRL6, PTCHD1, AMHR2, ANO9, P2RY8, FLNC, SUV39H1, LRRC43, OR1I1, CPA3, MFNG, EVX2, CD1E, AGBL2, CIDEC, UBN2, TBC1D30, INSM1, SATB1, NKG7, OR9Q1, LIX1, ESPNL, CCDC66, ISM2, FUT1, C9orf50, SLC22A9, CCDC152, UCN, VSIG1, EPHA10, GRM2, SLC30A3, PLA2G4D, NACAD, PI16, IGSF22, ATG9B, SIRT3, MEPE, ONECUT1, TARM1, MAP4K1, CDH7, LCN15, SHOC1, PAQR6, INSL5

Column: 41698_2025_963_MOESM2_ESM.xlsx-Data_14_WTA_univariate-Unnamed_8
Genes (501): DPY19L4, RRS1, HSF1, SLC52A2, SERINC2, DDIT4, ZFPL1, FUNDC2, YIPF2, STYK1, MOB1A, PPP2R1A, PTMS, PTPRK, FLNA, PFKP, PLOD3, NIPSNAP2, FLII, ITFG1, NXN, SEC61A1, DCAF13, PTK2, UBTD2, MYH9, PRPS1, HSP90AA1, MCRIP1, HYI, CERCAM, ELOC, SERINC3, MTA1, EHD2, BRMS1, ZYX, RAB2A, PCMTD1, KLF7, AUP1, TTPAL, SNAI2, CTSH, PSMD2, DERL1, BGN, ITGA2, AIP, CPNE3, TCP11L1, PRSS23, TAGLN2, ERH, UBE2V1, PDLIM7, MTFR1, TMEM65, TMEM179B, RTN4, CLMP, METTL15, MAF1, SEC31A, NRBP2, RPS27L, SUMO2, PAIP1, ITGA5, PDIA6, TAX1BP3, DYNC1H1, OTUD6B, MYL9, GNAS, SSX2IP, PPME1, MGST3, RTRAF, TIMP3, TMED10, MEAF6, CDH11, PLAU, IGFBP7, UHRF2, MTDH, MSANTD3, SUMO3, TSKU, FAM20C, MPV17, PGK1, TPGS2, SYVN1, MTHFD2, ITGA3, DUSP10, KDM2A, WNT7A, TINAGL1, RAI14, EIF4A1, OAT, MAP3K20, GSTP1, PFN1, PSENEN, SLF2, ARL6IP5, TMED5, DCBLD1, EFR3A, SPP1, SHARPIN, RAB1B, NTAN1, EML4, EIF3E, CLIC4, CUL4B, CIAPIN1, GPR87, CFDP1, TNFRSF12A, YIF1A, FRYL, TMEM14C, TCEAL4, AMIGO2, PACS1, USP31, CYB5R3, GRHPR, AZIN1, MIF, YWHAZ, SEC11A, PSMC2, ANXA8, WASHC5, PDAP1, HAS2, RPS5, PABPC1, LHPP, STAMBP, RAD21, ZNF281, CALD1, ULK2, GALNT3, YY1, DNAJA1, NDRG1, BPNT2, PLTP, MYO10, UBR5, SEC23A, LEPROT, TMEM134, RBIS, TFCP2L1, SPECC1, FZD6, CAPZB, CDK14, CD63, HCFC1R1, ARFGAP3, HPS1, LAMTOR1, LY6E, PLEK2, EMC2, MFAP2, GANAB, RPL13, TENM2, NSMAF, TGFBI, SEMA3C, HACD2, SRI, NDUFA3, CFL1, RHOB, POLR2K, RPL7, UBE2V2, ENY2, CNN3, CASP12, APIP, NPM1, PTOV1, NBN, THBS1, PTPN14, STYXL1, PABPC4, BASP1, DCBLD2, ARL2, PDPN, CIBAR1, NCOA3, LGALS3BP, UROD, COX7A2L, FJX1, POLR1D, POLE4, MMP2, FN1, YBX1, MECOM, DEPP1, STAG2, SPATS2, ZNHIT1, CAPNS1, TMEM230, RNF139, ZFP36L2, GPC4, SERPINE1, WLS, PGM1, TMED7, IGBP1, SEC14L2, NSMCE2, SOX9, ASAP1, YEATS2, CNTNAP3, CLTA, FHL3, BACE2, SLC2A4RG, ZDHHC7, ATP5F1E, FLOT1, TRIO, RPL8, EMP3, NUDCD1, MTSS1, MYL12A, SCYL1, AP2B1, SPATS2L, ZFAND1, RALY, CCN2, GADD45A, IMPACT, LOXL2, BAIAP2L1, BCAR3, SOAT1, RHOC, COL4A2, ANO6, FNDC3B, SGCB, HDLBP, BOD1, RPS20, ZNF579, MRPL49, MELK, TGS1, TIMP1, ATP5MF, UBAP2, NR3C1, TANC2, PALLD, VCPIP1, TMCC1, CYRIB, PDLIM4, GNB1, ADD1, MSN, DNAL4, CETN2, PPP1CA, CTBP1, VIRMA, RB1CC1, UQCRB, ITGB4, GRINA, FIBP, RFNG, ATP6V1H, EGFR, CAPN2, SPCS3, CLASP1, DUSP3, PPFIBP1, DKK3, COL6A2, SPHK1, TRAM1, EXT1, MAD2L2, ANXA5, SLC9A1, EIF3H, BANF1, MMP14, COA8, PPP6R3, CYTH1, SDC4, HIC1, HPF1, LGALS1, SELENOW, SNRPB, TTC8, ID3, CDC42EP3, F8A1, LAPTM4B, UBE2W, PKP2, SF3B2, CAMK2N1, NDUFV1, JAG1, PCMT1, CAV2, DECR1, ACTN1, KTN1, ADAM19, CAMK2D, ELF4, MSC, PDE7A, WWP1, UBA2, YWHAH, BBX, ARHGAP21, SORBS2, ICE2, TLN1, HS2ST1, SCD5, COL4A1, TARS1, RRM2B, PAPOLA, CTSB, SEC61G, ITGB1, COL22A1, PEX2, GNA13, PGRMC2, PPP2R2D, SERPINH1, YARS1, MRPL11, RMDN1, TCEA1, TNFRSF1A, REST, NDUFS8, FLT3LG, RANBP1, MARCKSL1, ZNF706, PHF20L1, LPCAT2, PRKACA, ATL3, PPP1R14C, VCL, FKBP9, SKIL, SKP2, ADGRG1, HPRT1, SSR3, MESP1, TMSB10, RRBP1, RUNX1, PRDX5, YTHDF3, TEAD2, CLNS1A, RPL10L, SART1, PLEC, PDIA4, IMPA1, ARSD, MORF4L2, RBMS1, TPM1, ANKH, PAPOLG, NUTF2, TAGLN, GABARAP, EEF1D, RPL30, CRIP2, TPST1, ITGB6, ECI2, GINM1, GALNT2, INTS8, PAK1, SNX25, CCS, FAM91A1, TATDN1, STX16, TRAPPC1, C1QTNF6, TMEM256, CD59, OCIAD2, NRAS, CD99, LITAF, COTL1, ERI3, JAG2, RIPK2, CDK2AP2, LRRC59, COPS8, TERF1, AKT1, CTSZ, STMN1, PPDPF, BMP1, ROCK2, ORMDL3, FSTL1, MT1M, TMCO1, DLGAP4, AGTRAP, TPM2, TCIRG1, SLC16A3, AXL, NFIB, PTDSS1, XYLT2, RAN, ARHGAP29, F8A2, EBAG9, INF2, P4HA1, IL6ST, ASPH, SARS1, SZRD1, REL, PRKAR1A, DCTD, HNRNPC, SH3GLB1, MPRIP, COPS5, TIPARP, ST6GALNAC2, MNAT1, ACVR1, SETBP1, RTKN, SEPTIN11, RCN1, HEBP1, B4GAT1, CFL2, JOSD1, KDELR3, CCNL2, KDELR1, OCRL, NEK6, VIM, YWHAB

Column: 41698_2025_963_MOESM2_ESM.xlsx-Data_15_WTA_univariate_stats-Unnamed_1
Genes (1648): EXOC2, NEK6, PTGES2, MYL12A, YARS1, SMOC1, UBTD2, SERPINB12, NT5E, ECHS1, TPK1, NUDCD1, MRC2, CYC1, NKG7, GPHB5, ZNF16, GALNT10, TMEM176A, SEC11A, ENY2, SEMA4C, CLEC1A, DYNLL1, NAP1L1, PPFIBP1, CUL4B, SMPD2, RB1CC1, FLRT2, F8A2, ICE2, ATP6V0C, TMEM14C, BIN2, CIAPIN1, RAN, FARP1, TNXB, PKIG, DNAJA1, MYL6, SLC22A9, SMARCA1, TIMM44, SUB1, CYRIB, DECR1, EBAG9, LEPROT, PKM, ESPL1, COL5A1, LYPLA2, METTL4, RPL36A, EXOC3L4, SPIB, OR13H1, TSPO, PLGRKT, BZW2, COL6A1, SOHLH1, MAK16, ATP6V0E2, PAK1, SEC31A, COL22A1, RANBP1, COX5B, PCMTD1, NPM1, RPTN, MFGE8, FNIP2, PDAP1, TYW3, DPY19L4, QSOX1, MYL6B, GNAS, ANO9, CCNI, HS2ST1, RCAN2, CARM1, P2RY14, DST, RPS8, INSM1, KPNA5, ATP6V1B2, HCFC1R1, PSENEN, TBCA, PTPN12, PARVA, B4GALNT2, NEK5, TOMM40, GPX1, CST4, ACSM3, ZNF112, IZUMO1R, RACK1, KDM2A, TRPS1, ECE1, BIK, P2RY8, AKT3, TANC2, SGCB, UROD, RPS23, VDAC2, EPHA10, MFSD6L, PRRX1, VSTM2B, PPIB, CHST2, SGPP2, IFIT3, ADIG, TMED10, LMO3, NSMAF, BORCS8, OST4, RPL10L, CCDC89, SARS1, ANKH, YWHAH, CLEC18C, CCNL2, MYG1, RPS10, WWTR1, SERPINB10, WDR35, PPME1, JAG2, NACA, RBMS1, CDK5R2, TMED6, BRI3BP, TNNI2, NRAS, GDPD3, SYVN1, SMIM30, ARHGEF18, RPS20, MRPL49, ZNF793, CGNL1, EIF4A1, EIF2D, TAX1BP3, SPP1, HSP90AA1, FCRL6, CD200R1L, CENPL, SHOC1, CRYAA, ALDH16A1, TMEM141, LHPP, IGSF1, RBMX2, SLC52A2, PTDSS1, PDLIM5, KDELR1, VIM, RTN4, SLC16A4, BCAR3, BACE1, LOXL1, SUV39H1, FAM114A1, FOXJ3, TMEM256, ATP6AP1, MAOB, SIAH1, MYH9, LRRC8E, ONECUT1, SEPTIN5, B4GAT1, ANXA5, NDUFA3, PAFAH1B2, TSKU, PAPOLG, LIMD2, ASAP1, PROZ, STIMATE, CAMSAP2, SAE1, RRBP1, TARS1, ARL2, PIGG, KCNN2, SELENON, OR9Q1, S100A10, TRHDE, PLXDC1, AKT1, PLAC8, ARHGEF17, MYO1E, ZNF706, ZFP82, TMIGD2, MRPL13, ADORA2A, COL9A3, OLFM3, LRP1, SEC23A, METTL15, SRPX2, GNA11, YTHDF3, TUT1, SLC16A12, RPL35A, ZFPL1, CCDC174, IGFBP7, PLCB2, MICAL2, OR10G4, SNX7, NOTCH2, CENPV, CMTM6, CALD1, GDI2, NR2F2, ATL3, SCD5, ACD, CNBP, CD247, PRDX5, HES4, POLR1D, MYL9, OTUD6B, ANXA8, BCAR1, UBXN6, HPF1, ADCYAP1, C1QB, PAQR6, NSMCE2, MARVELD2, SPOP, DSTN, PYROXD1, CCS, ENAH, MAGI1, YBX1, PEX1, NETO2, EPHX3, VCAN, SNAP25, SH3KBP1, CXorf66, CDH7, IL1R1, RHOC, DNAJB13, SHC1, KCNN4, ASIC3, ULK3, ATP5MK, CREB3, HGS, MECOM, ADGRG1, VSIG2, CD3D, LGMN, CYP4F22, OCIAD2, CT47B1, RAD54L2, TMEM230, MSANTD3, GLMP, ZNF266, CBLIF, PAF1, PLEKHM2, GPNMB, MTDH, AUP1, ZNF428, FRYL, ZFP36L2, ATG14, AEBP1, SPINK2, MAGT1, MSI1, AZIN1, OR6C3, CD81, MUC7, TSNAXIP1, DAB2, SNX4, CRIP2, CCDC152, ZFP14, ST13, OAT, ALG13, EIF3H, ZNF558, THY1, MYO5B, C4orf50, CD7, RCN1, CYTH3, CHI3L1, AIP, CDC42EP3, STAMBP, PLAU, CCT4, PTCHD1, ATP6V1E2, STC2, PPP6R3, ZYX, TUSC3, TMEM63A, MT1M, KANK2, PRKACA, TPPP, NEB, UBA2, OR5W2, PRDX6, PFN1, DKK3, ANKRD10, CSAG3, RPL7A, MNAT1, CUEDC2, MPRIP, SH3PXD2A, MAN1C1, TIMP1, AKNA, F8A1, RASA4, FASLG, PTK2, RAB31, NDUFV1, MPV17, SPATS2L, ZNF280D, TEAD2, REST, APP, TATDN1, SH3PXD2B, MARCKS, INTS8, HIP1, E2F5, PRPF40B, PDLIM7, COPS8, DYNC1I2, SPTBN1, FAM32A, SNAP91, HNRNPUL2, KCNJ8, IL5RA, MTHFD1, TCIRG1, KCMF1, SLC25A45, DEFA4, NUTM2F, ARHGAP12, OCRL, LRRC43, P3H1, TTC24, VCPIP1, RPL13, WWP1, RARB, ZSCAN18, TNNT1, LRRC59, CLNS1A, DACT3, SNRPB, OPCML, TMEM200B, PLA2G4D, CXCR1, RMDN2, ELAC1, CLTC, GANAB, INSL5, DES, CD68, FSTL1, CATSPER2, GRK6, LPCAT2, RPL38, SERPINE1, MAF1, TNNT3, PGM1, TTC8, PTPRK, CD99, DDX43, KIAA1549L, ITGB4, IRF2BPL, TKT, ZNF106, SLC4A1, CPHXL, WDFY1, NRBP2, CDK6, LCK, POLR3E, FIBP, DUSP3, GPR37, NPIPB2, SERF2, SNX2, PCBP3, PRPS1, FCRL2, CRLF2, CRHR1, FKBP10, MMP2, NDUFS7, MEF2C, RAC1, CABP2, AHRR, IL3RA, VPS35, MVK, ANKRD45, SYNGR4, TGFBI, NTAN1, MDH1, CYP7A1, SNTB1, ACTN1, SAP25, SDCBP, PRKAR1A, ULK2, SFRP2, SELENOW, ALDOA, ZNF708, BMP1, ARL2BP, VIRMA, FAM86B1, DYNC1LI1, INPPL1, DCBLD1, GYG1, BCKDK, SSR3, SYNRG, EMP1, AMHR2, DEF6, OLA1, RPS14, MARCOL, DEPTOR, GLCCI1, ZNF280A, BUD31, GNA13, AMT, LDHA, TXNL1, JOSD1, MS4A15, S100A11, PPP2R2D, MOB1A, TRPM3, NAGA, ERH, PPP1R18, MYEF2, ADRB1, SNX25, RD3L, AFAP1, AFMID, STAG2, KLF6, CIMIP6, COL5A2, JKAMP, CLMP, STC1, PSMA2, MPG, TGFB1I1, MFNG, COL6A3, CYB5R3, SNX3, GLYATL2, OTUD3, ATP6V0E1, SOST, TGS1, ID3, GASK1B, HMGCLL1, CRTAP, MMP7, ANKRD29, PLXNB1, RDX, ZFAND1, SPARCL1, MED16, IGFLR1, MMP14, TMEM102, UGDH, YIPF5, MT1X, MAP3K20, CTNS, ERN1, INSM2, RAB13, CTSD, PCBP2, STIM2, GRHPR, C1QL2, MZB1, CDC42, OSGIN2, RUNX1, TM2D2, FOXP1, SETBP1, IPO7, P4HA2, PAPSS2, COMMD8, HNMT, DBN1, SAYSD1, RAG1, CCDC125, PGLYRP2, TMCC1, GSTO1, EML4, BPIFB6, ABTB1, HEYL, TXK, UQCR10, SIRPB2, TGFB1, DCUN1D2, PTMS, RFNG, KDM4D, AIM2, C1QA, COL6A2, HIC1, DCAF13, ZNF703, SPECC1, RPL11, PPP1R14A, ADRB3, SLC2A4RG, STX16, SCARB2, APEX1, MEAF6, LIF, SSU72, OR4K5, ZC3H12D, CYP2J2, CLCF1, RPL8, OLFML1, LIPA, ANGPTL2, EGF, LAMB1, USP31, RAP1GAP2, MAP9, FAM162B, HSF1, KLHDC10, NOBOX, CLTA, ATP6V1F, RPS27L, CASP7, MMRN1, ELOVL4, GPI, ATP5PD, SUMO3, DCBLD2, ADAM19, MSC, RIPK2, ZNF524, DNPH1, EDN3, SPG21, AP2S1, MRAP2, DCTD, CFDP1, BPNT2, RNF139, UQCRB, FFAR3, KLHL26, RPS21, CLIC1, MYO10, ZNF532, RHOBTB3, RTKN, TMEM229A, CRYAB, TGFBR2, ANAPC11, BLOC1S1, RBM18, LSS, ACKR2, EEF1D, LITAF, OSBPL7, C12orf60, ANXA2, POSTN, SSX2IP, PALLD, PDIA4, NUCB1, DDIT4, SORBS2, MEIS3, NSMCE1, ISM2, RPL7, CRYGB, TOM1, C5orf46, LPAR2, TRIM71, KDELR2, RMDN1, MTHFD2, ELOB, RRAD, PDPN, HSPB1, SLC9A1, MAP4K4, SPON2, KRT18, LY6E, SEMA3C, ZFAND3, KARS1, DBI, MTFR1, GBX2, PSMD2, NNMT, DDR2, CYP2F1, RPA1, RCN3, YWHAB, UACA, UBE2B, ATAD1, PRICKLE2, DISP3, TMEM204, PDZD11, IMPACT, BIN1, TPST1, GLUL, CD109, GSPT1, RPL10A, SATB1, TNFRSF1A, ZNF148, ASPH, SLC22A7, KRT27, HGSNAT, YDJC, NCOR2, EFR3A, MYOZ3, PTPRH, GSTP1, CNOT12, LAMTOR1, GATA2, MCRIP1, SIRT3, C12orf57, FLNA, GJA5, TMEM165, PRRC1, MYH3, POLR3B, LRRC18, CDK16, CETN2, CIDEC, NIPSNAP2, TEX14, UHRF2, CPNE3, ITGA2, ADAM15, ARMC10, GADD45A, LASP1, SKIL, CNTNAP3, NLRC3, IKZF1, PGRMC2, LINGO4, SKP2, CHST11, AQP6, CTSH, TYROBP, BGN, PDGFRB, APIP, OSBPL8, EPB41L2, USO1, CIBAR1, CNP, HTRA2, CD1E, S100A13, MAU2, ERI3, TCEA1, SPATS2, FLNC, HNRNPA1, SMTN, SRI, CDK2AP1, BACE2, CCT5, TES, YPEL4, MAZ, RPL28, FBXO2, MUC4, CFAP161, SIRPG, ATG9B, TBC1D30, CMPK1, CACUL1, BTBD17, RPL9, CELF2, CALU, RUSC2, CPA3, PCED1B, ACTR2, GOLGA5, HPS1, PARPBP, RAD21, PTRHD1, MMP11, PAPOLA, BRINP1, NXN, CGAS, SDHB, PON2, ZC2HC1B, ACSL5, PAIP1, PLIN3, ACTA2, CARMIL1, TUBA1C, REM2, RBBP9, SART1, SLF2, TRIQK, IL4, MORF4L2, PTOV1, SERPINB8, JAG1, SCP2, CD63, SLC9A9, PEAK1, NME8, GALNT3, ZBTB32, NCOA3, AGRN, ITGA5, CAPZB, EXT1, HNRNPC, HSP90AB1, WASHC5, MGST3, PACS1, CCNG1, UBN2, NRBP1, ZNF579, ATXN10, PEX2, SULF2, TAGLN2, RIPK3, MFAP2, RPS4X, NCF4, CD84, FKBP9, VAMP3, BCL11B, CZIB, GPX4, CTNNB1, IGBP1, BASP1, NACAD, ITGA8, IRAK1BP1, DNAAF6, RAP1A, KCNJ13, ALG6, HROB, RNF157, PPDPF, CHMP5, OPTN, PLEC, PCMT1, ARHGAP21, LAPTM5, TMEM200A, PDZD8, NPC1L1, POLR2K, ROCK2, PPP1CA, EIF3E, ELF4, RPL5, GARS1, INSL6, VKORC1, RBIS, UBAP2, LCE2C, CENPF, MXRA5, PLXNA1, ZFAT, RPS24, ITFG1, EMP3, CAMK2N1, OR1J4, UBE2E1, ARL6IP5, FUNDC2, STARD3NL, BATF, SDF2L1, SPHK1, GON7, COPS5, NBN, PDE7A, NHLRC1, EFCAB9, HP1BP3, AK2, GALE, CTHRC1, WLS, FLT3, TNS1, DNAJC25, TPM2, BRI3, PARP15, BNIP3L, TCEAL4, ASIP, C10orf105, SHB, DFFA, GPR87, TM9SF3, EHD2, TAGLN, HSPG2, PYCR1, PABPC4, RAB3D, AGXT, TNS2, STYXL1, TSACC, THBS1, MFSD12, YIPF2, PDLIM4, ACVR1, CHCHD10, LPGAT1, PLOD3, DACT1, MTA1, TNFRSF18, LRRC55, LIG4, BDH1, DYNLRB1, OR1C1, BPHL, GALNT13, IGSF22, EMILIN1, JOSD2, NDST2, NT5DC2, NOP10, CCDC66, AGTRAP, AIDA, BOD1, WRNIP1, OGFOD2, SLC16A10, MELK, ATP6V1H, MICOS10, TCP11L1, SOAT1, EFCAB13, ASPRV1, CLASP1, TIPARP, HACD2, DYNC1I1, ANG, POLE4, HSPB7, EVX2, GNAI2, LCN15, INHBA, RAB2A, CFL2, TMEM179B, HSD3B7, MIF, COL4A2, HSP90B1, ZNHIT6, FLII, MAP4, CKAP4, PI16, CTSA, DNASE1L3, GINM1, CAMK2D, DYNC1H1, SPCS3, PPP2CB, PTTG1IP, SNAI2, SAP18, DET1, RBM46, COTL1, IFNA14, ZFYVE26, SCYL1, GUCY1B1, LOXL2, ITGB1, PNO1, MARCHF7, KCNIP2, SUMO2, VDAC1, YAP1, NEFM, CA14, SKP1, PLAG1, GABARAP, TMED7, PLBD1, LIX1, SLC26A8, SOX21, NES, CEP76, CTSL, NAP1L5, SMYD3, DGKE, PRR7, COX7A2L, ESPNL, TPGS2, ASB9, TXN2, SCUBE3, TSPAN3, PLTP, DPP4, RAMP1, OR8B2, DOCK1, ERRFI1, PLEKHG3, PABPC4L, MSN, TMED5, FOXN1, SHH, EIF2S3B, TSPAN15, MAJIN, CYB561D1, ZNF366, CAP1, RNF130, ENC1, TPI1, GRINA, HPRT1, UBE2V2, TMEM170B, C17orf100, HAS2, YWHAG, PABPC1, PHF20L1, LRRC70, KRT10, VRTN, EIF3I, SMR3A, PARK7, PRPF8, ARHGAP29, DOCK7, LAG3, INF2, VSIG1, SERINC3, COL4A1, PLXND1, HEXA, OR51I2, F5, DMGDH, C22orf39, FLT3LG, APLP2, RER1, FCGR3A, RPS5, B3GAT3, NR3C1, SOX9, TAAR6, ARHGEF40, CATSPERD, ST6GALNAC2, CTBP2, OR1I1, ADAMTS16, SAV1, SERINC2, NME4, SMIM17, PDIA6, VCL, ADD1, GUCY1A1, FHL3, SRP14, RPL26, RPP25, EVA1B, CXorf58, C2CD3, C1QTNF6, TIE1, ZNF281, TIMP2, CAPNS1, HYI, DNAJA2, WNT7A, TGM2, PLEK2, GOLIM4, RPS18, PPP1R14C, CAPN2, TFCP2L1, NFIB, MESP1, NDUFS5, ZNF596, PSMG2, SBF1, PSMC2, MAGEB18, SNRPG, SPRED1, FAP, CDK14, DDX20, PHC2, DUOX2, ELAVL1, PEX10, ZMAT5, TMCO1, CDC42BPB, HES5, OR6V1, MZT2B, ATP5MF, TMSB10, VILL, RHOB, VTI1B, ACAT2, LAMTOR2, SEC61A1, SLCO1A2, TRIO, SLC30A3, ZNF44, VEGFD, CCT3, SASH3, DPYSL3, AP3S1, APOC2, SPHKAP, CHMP2A, IFITM3, LAPTM4B, TAAR8, SST, SLC25A43, SNRPE, APOC1, DMAC1, OR8H3, EFTUD2, GNAI3, HSBP1L1, TOP1MT, FAM91A1, ADAMTS2, MSRB2, HEBP1, PSORS1C1, GALNT2, RTRAF, STYK1, HGF, BBX, QKI, DNAL4, CNN2, C19orf73, PRSS23, MEPE, DLGAP4, RAB1B, AMIGO2, TNFRSF12A, CHP1, GNB1, GSDMB, HDLBP, EHD3, YWHAZ, KLF7, MAFB, MAD2L2, OLR1, VSIG4, RPL31, CALM1, ATP6AP2, RRAS, TMEM65, PTCHD4, RRM2B, DNMBP, OR5D14, PLCD4, TNFRSF19, EIF4EBP1, PKP2, YBX3, ARPC3, HSH2D, IL36RN, CRYGA, ZNHIT1, OC90, MDFI, RPL35, ARMS2, NDRG1, BANF1, RPL30, CTBP1, PANX3, TLN1, SPHK2, SEC14L2, SF3B2, FJX1, LRATD2, FN1, ATP5F1E, LTA4H, PES1, ENO1, DDRGK1, TM9SF1, CEP112, CASP12, CDK2AP2, SERPINB6, PFKP, REL, MEMO1, BRMS1, STMP1, CCSER2, RPL24, TM4SF1, LGALS3BP, INAFM2, RPS11, DEK, ITGB6, F2R, RPS19, RTL8C, DHRS3, SLC5A8, RHOA, COA8, MBTPS1, TUBB, BCL10, IL38, NCDN, SLC39A14, C12orf71, MAGED2, MS4A3, CTSZ, SFI1, ZBTB40, AP3S2, SNX6, EGFR, ARFGAP3, P4HA1, ADAMTS14, SPRY4, PKIA, RASA1, C9orf50, AGBL2, CBFA2T3, CD19, SLC66A3, ZNF749, LGALS1, VASN, DEPP1, KTN1, UBR5, COL1A1, CCDC32, TPM1, AP2B1, DAPK3, THOC7, COX8A, ZBTB48, SLC35E1, TAF13, TRAPPC1, COLGALT1, PGK1, MXRA7, CLIC4, YWHAE, UBE2V1, SEPTIN11, SNX21, TWNK, PDLIM3, MASP1, RPL22, PTGFR, RNF181, CIART, NDUFS8, XYLT2, ARSD, EMC2, MARCKSL1, MINDY1, FZD6, RGS10, TKTL2, TCEAL9, PHLDB1, SLC16A3, APOE, PRDX1, CYTH1, SORBS3, OR2T8, MCFD2, MSLN, STMN1, VPS41, GPC4, MALRD1, PIGO, WDR18, ZNF215, INO80D, YY1, BLZF1, PLEKHH2, ITGA3, CTIF, ESRRG, UCN, OR56A3, FNDC3B, TARM1, ASAH1, ECI2, TPD52L2, SRD5A3, COX7B2, RPS3A, PLA2G4F, EEF1A2, ATP5F1D, ANXA11, SPARC, PTPN11, WFDC9, PMFBP1, CNN3, SPATA13, PPP2R1A, CAVIN3, RASSF5, FKBP1A, BICRAL, TPM4, PCBD1, ANO6, CD5, B3GALT4, RUBCNL, MEF2B, CLIP3, MGP, CDH11, TENM2, FRRS1, VAPA, FUT1, RPL18, TOMM5, NFIC, CTSB, NUTF2, TMEM151A, FICD, PDE4DIP, FLOT1, MRPL11, RPL37, GJA1, TMEM208, DOCK9, TXNDC17, GNGT1, PPP1R1B, BAIAP2L1, METTL9, ELOC, MT2A, GFUS, KCNJ11, CCR7, ZNF329, GCKR, NKRF, FBXO32, RPL14, CD3E, GSN, CD59, THBS2, BLVRA, ORMDL3, MAP3K8, FILIP1L, TERF1, WWC2, GJC1, SERINC4, LAT, MDK, MAP4K1, RPS9, ZNF407, ITGA1, TIMP3, ACTR3, ADAMTS4, OR9A2, CPA6, SULT4A1, SLBP, CIBAR2, MTMR1, ZMAT3, LAMP1, CCN2, ADAM10, SEMA4D, CAPRIN1, GTF2IRD1, SDC4, GNB2, CAPG, UBE2W, SOX4, MDFIC2, ZNF576, HYAL1, ZBTB34, ZDHHC7, CAV2, COX7A1, GRM2, TTPAL, LMCD1, ITGAV, VGLL4, PRPF39, PACSIN2, HMHB1, ZMYM4, CACNA1A, SPIRE2, ERP27, IL6ST, RASGRP1, SYBU, ZNF764, NUDT21, C9orf40, ZNF362, YEATS2, IGF2R, RAI14, ANKRD61, TSPAN16, FEM1C, CERCAM, LRRC32, FOXS1, FOXK2, SH3GLB1, TMEM134, WDR97, GFY, LAMA4, C17orf58, ARHGAP1, RRS1, HEY2, PTPN14, FAM20C, DUSP10, A2M, NACC2, ZNF37A, CEP131, RTP5, MCC, C19orf81, PSPH, SULF1, QPRT, PRRC2A, CSNK2A2, BMP8A, TINAGL1, ZFP36L1, IMPA1, KDELR3, TRAM1, CAPN3, ZNF276, OSBPL1A, SERPINH1, MYOT, TNRC18, SZRD1, CCT7, RHOQ, OAF, ACTG2, TEAD3, LIPN, TMEM123, FBXO28, RALY, AXL, FXYD5, BLOC1S3, MTSS1, CYCS, SEC61G, IMP4, SHARPIN, RGS4, GDE1, OR5H15, VWF, TM4SF4, DERL1, ESM1, ACTC1, CFL1, YIF1A, SLC25A35, ASB3, RAD9A
